Paper: PMC10614035 (part 1 of 3)
Source: Rummagene, which extracts columns of genes from supplementary tables. Genes are given as human symbols even where the study used another organism, and not in the table's order.

Column: 2022_281869_LUTGE_SUPPL_TABLES4.xlsx-gain2p25_3-Unnamed_0; 2022_281869_LUTGE_SUPPL_TABLES4.xlsx-gain2p25_3-ID; 2022_281869_LUTGE_SUPPL_TABLES4.xlsx-gain2p25_3-Symbol
Genes (61): ACTRT3, ADGRG7, ANO5, APOB, ARMH1, BNIPL, CACYBP, CCDC121, CCT4, CLEC1A, COL18A1, DAAM2, DDX10, EHBP1, EVC, EVC2, FBLN2, HSP90AA1, HSPA1L, HSPA6, HSPD1, HSPE1, HSPH1, INSR, JPH3, KCNQ1, KIAA1217, KIDINS220, KLHL21, KPTN, LUC7L, MEIS2, MLLT3, MOCS1, MRPL18, MYO18B, NEXMIF, NOL9, OLFM4, PDGFA, PLAGL1, PLCB1, PRRT1, PRSS21, PTPRQ, RASIP1, RGPD2, RIMS1, RNASE1, SAA1, SAXO2, SERPINH1, TDRD12, TFPI2, TSGA13, TSKS, TTC27, VRK2, WNT10B, ZFAND2A, ZNF560

Column: 2022_281869_LUTGE_SUPPL_TABLES4.xlsx-del8p12-Unnamed_0; 2022_281869_LUTGE_SUPPL_TABLES4.xlsx-del8p12-ID
Genes (70): ADGRG7, APOB, ARHGEF10, C8orf58, CCDC25, CDH20, CLN8, COXFA4L2, CSPG5, DDX43, E2F5, ELFN2, ELP3, EPHX2, ERICH1, EXTL3, EYA2, FBXO25, FHIP2B, GSR, GTF2E2, HMBOX1, INTS10, INTS9, KCTD9, KIF13B, LAPTM4B, LEPROTL1, LGSN, MAPRE3, MCPH1, MSRA, MTERF3, NEIL2, P4HA2, PABPC1, PDLIM2, PHF20L1, PNOC, POLR3D, PPP2R2A, PPP3CC, PRDM16, PSAT1, PTCH1, PTK2B, PTP4A3, PTPRQ, R3HCC1, RAD21, REEP4, RIMS1, RSPO1, SARAF, SCUBE2, SLC16A14, SLC44A5, SLC6A9, SNTB1, STT3B, TAGLN3, TM6SF1, TMEM242, TNKS, VEGFA, VSIG2, XPO7, ZDHHC15, ZNF662, ZNF706

Column: 2022_281869_LUTGE_SUPPL_TABLES4.xlsx-del8p12-Symbol
Genes (71): ADGRG7, APOB, ARHGEF10, C8orf58, CCDC25, CDH20, CLN8, COXFA4L2, CSPG5, DDX43, E2F5, ELFN2, ELP3, EPHX2, ERICH1, EXTL3, EYA2, FBXO25, FHIP2B, GSR, GTF2E2, HMBOX1, INTS10, INTS9, KCTD9, KIF13B, LAPTM4B, LEPROTL1, LGSN, MAPRE3, MCPH1, MEF2B, MSRA, MTERF3, NEIL2, P4HA2, PABPC1, PDLIM2, PHF20L1, PNOC, POLR3D, PPP2R2A, PPP3CC, PRDM16, PSAT1, PTCH1, PTK2B, PTP4A3, PTPRQ, R3HCC1, RAD21, REEP4, RIMS1, RSPO1, SARAF, SCUBE2, SLC16A14, SLC44A5, SLC6A9, SNTB1, STT3B, TAGLN3, TM6SF1, TMEM242, TNKS, VEGFA, VSIG2, XPO7, ZDHHC15, ZNF662, ZNF706

Column: 2022_281869_LUTGE_SUPPL_TABLES4.xlsx-gain8q24-Unnamed_0; 2022_281869_LUTGE_SUPPL_TABLES4.xlsx-gain8q24-ID
Genes (137): ACSBG2, ADAMDEC1, ADGRG7, AIRE, AJUBA, APOB, ARMH3, ATXN7L1, AZIN1, B3GNT7, BEX5, BLK, C8orf33, C8orf76, CBS, CCDC42, CHGB, CHRAC1, CIROZ, CIT, CLINT1, CLSTN2, COMMD5, COX6C, CPQ, CREG1, CSGALNACT1, CTHRC1, CYC1, CYRIB, DCAF13, DERL1, DHRS9, DST, E2F5, EBAG9, EEF1D, EFR3A, EIF3E, ELFN2, EMC2, ENTPD4, ENY2, ERICH1, F2RL2, FAM86B1, FAM91A1, FBXO32, FERMT2, FHIP2B, FUT2, GFUS, GPAA1, GPRC5D, HMBOX1, HSF1, HSPA1A, HSPA1B, HSPA6, HYDIN, INTS8, INTS9, JPH3, KIAA1217, KLHL21, LOC128966744, LPCAT1, MAF1, MAMSTR, MATN2, MED30, MRPL13, MTBP, MTERF3, NBN, NDUFB9, NTAQ1, OSGIN2, OTUD6B, PABPC1, PEX2, PHF20L1, PIP4P2, PLCD3, POLR2K, POTEM, PPP1R16A, PPP3CC, PTPRQ, PYGO1, RAD21, RGS12, RIMS1, RPL30, RPS6KA6, RRM2B, SCHIP1, SCUBE2, SLC25A32, SLC25A36, SLC25A37, SLC44A5, SLC52A2, SLC6A9, SNTB1, TAF2, TATDN1, TM6SF1, TMEM242, TMEM65, TNKS, TRAM1, TSEN15, UBR5, UST, UTP23, VEGFA, VIRMA, WASHC5, WDR97, XPO7, YWHAZ, ZBTB48, ZFAND1, ZFTRAF1, ZHX1, ZMPSTE24, ZNF16, ZNF251, ZNF273, ZNF34, ZNF462, ZNF577, ZNF662, ZNF7, ZNF706, ZNF707

Column: 2022_281869_LUTGE_SUPPL_TABLES4.xlsx-gain8q24-Symbol
Genes (136): ACSBG2, ADAMDEC1, ADGRG7, AIRE, AJUBA, APOB, ARMH3, ATXN7L1, AZIN1, B3GNT7, BEX5, BLK, C8orf33, C8orf76, CBS, CCDC42, CHGB, CHRAC1, CIROZ, CIT, CLINT1, CLSTN2, COMMD5, COX6C, CPQ, CREG1, CSGALNACT1, CTHRC1, CYC1, CYRIB, DCAF13, DERL1, DHRS9, DST, E2F5, EBAG9, EEF1D, EFR3A, EIF3E, ELFN2, EMC2, ENTPD4, ENY2, ERICH1, F2RL2, FAM86B1, FAM91A1, FBXO32, FERMT2, FHIP2B, FUT2, GFUS, GPAA1, GPRC5D, HMBOX1, HSF1, HSPA1A, HSPA1B, HSPA6, HYDIN, INTS8, INTS9, JPH3, KIAA1217, KLHL21, LPCAT1, MAF1, MAMSTR, MATN2, MED30, MRPL13, MTBP, MTERF3, NBN, NDUFB9, NTAQ1, OSGIN2, OTUD6B, PABPC1, PEX2, PHF20L1, PIP4P2, PLCD3, POLR2K, POTEM, PPP1R16A, PPP3CC, PTPRQ, PYGO1, RAD21, RGS12, RIMS1, RPL30, RPS6KA6, RRM2B, SCHIP1, SCUBE2, SLC25A32, SLC25A36, SLC25A37, SLC44A5, SLC52A2, SLC6A9, SNTB1, TAF2, TATDN1, TM6SF1, TMEM242, TMEM65, TNKS, TRAM1, TSEN15, UBR5, UST, UTP23, VEGFA, VIRMA, WASHC5, WDR97, XPO7, YWHAZ, ZBTB48, ZFAND1, ZFTRAF1, ZHX1, ZMPSTE24, ZNF16, ZNF251, ZNF273, ZNF34, ZNF462, ZNF577, ZNF662, ZNF7, ZNF706, ZNF707

Column: 2022_281869_LUTGE_SUPPL_TABLES4.xlsx-del11q22_3-Unnamed_0; 2022_281869_LUTGE_SUPPL_TABLES4.xlsx-del11q22_3-ID
Genes (204): AASDHPPT, ACAT1, ACOT2, ACP3, ACTRT3, ADAMTS7, AIRE, ALG9, ALKBH8, ANKK1, ASB13, ATM, ATP9A, BCO2, BIRC2, BMP2K, C11orf65, C2CD2, CA5A, CA6, CARD16, CASP4, CDC42SE1, CDH2, CEP164, CEP57, CERS4, CFAP54, CFAP68, CFAP73, CHGB, CHI3L2, CLDN3, CLDN4, CMTM7, COXFA4L2, CTPS2, CUL5, CWF19L2, DCHS2, DCUN1D5, DDX10, DIPK1B, DIXDC1, DLAT, EHBP1, ELOVL7, ENTPD8, EPDR1, EPHB4, ETNK2, F2RL2, FAM153A, FAM76B, FANCA, FDX1, FDXACB1, FGF17, FKBP9, FNBP1L, GABBR1, GALNT9, GNG8, GPD1, GPR34, GRHL3, GRIA4, GTF2IRD1, H1-5, H2AJ, HBG2, HERC2, HOMER3, HPGD, ICOS, IGFBP6, IL12B, IL17REL, IL1R1, IL6R, INAVA, INSM1, INSR, ITGA5, ITGB4, JSRP1, KBTBD3, KCNQ3, KIF21B, KLF3, KLHL42, LDLRAD4, LDOC1, LHB, LILRB2, LRRCC1, MACC1, MANSC4, MAP3K20, MBD4, MCAM, MECOM, METTL27, MKRN3, MOGAT2, MSANTD4, MYF6, MYL2, MYO5C, NBPF4, NEU4, NKAPD1, NLRC5, NME4, NPAT, NPLOC4, NPM2, NT5E, OGDHL, OR7D2, PAK1, PALD1, PAX9, PCSK7, PDGFB, PDIA5, PHYHIP, PLAC8, PLCH1, PLVAP, PLXNB1, PLXNB3, POGLUT3, PPP2R1B, PRR18, PRSS12, PTGIR, PTGIS, PTH2R, PTHLH, PTK7, PTS, RAB39A, RALGAPA2, RASA3, RASA4, RBM7, RDX, REXO2, RGL1, RGPD1, RGS7, RIMS1, RNF157, ROBO3, RPS6KA2, SAXO3, SCN1B, SCNN1B, SDHD, SEPHS1, SEPTIN10, SHROOM1, SIDT2, SIGLEC6, SIK2, SIK3, SLC11A1, SLC23A1, SLC35F2, SLC4A10, SLC5A5, SMC4, SMIM5, SMPDL3A, SNED1, SNTB1, SOAT2, SPATC1, SUOX, TAPT1, TBXAS1, TCTN1, TEAD1, TECPR1, TEX12, TFCP2L1, TFEC, TIMM8B, TMEM123, TMEM204, TMPRSS5, TNFRSF21, TP63, TP73, TREM2, TREML1, TTC12, TTC23L, USP28, ZNF112, ZNF219, ZNF521, ZW10

Column: 2022_281869_LUTGE_SUPPL_TABLES4.xlsx-del11q22_3-Symbol
Genes (203): AASDHPPT, ACAT1, ACOT2, ACP3, ACTRT3, ADAMTS7, AIRE, ALG9, ALKBH8, ANKK1, ASB13, ATM, ATP9A, BCO2, BIRC2, BMP2K, C11orf65, C2CD2, CA5A, CA6, CARD16, CASP4, CDC42SE1, CDH2, CEP164, CEP57, CERS4, CFAP54, CFAP68, CFAP73, CHGB, CHI3L2, CLDN3, CLDN4, CMTM7, COXFA4L2, CTPS2, CUL5, CWF19L2, DCHS2, DCUN1D5, DDX10, DIPK1B, DIXDC1, DLAT, EHBP1, ELOVL7, ENTPD8, EPDR1, EPHB4, ETNK2, F2RL2, FAM153A, FAM76B, FANCA, FDX1, FDXACB1, FGF17, FKBP9, FNBP1L, GABBR1, GALNT9, GNG8, GPD1, GPR34, GRHL3, GRIA4, GTF2IRD1, H1-5, H2AJ, HBG2, HERC2, HOMER3, HPGD, ICOS, IGFBP6, IL12B, IL17REL, IL1R1, IL6R, INAVA, INSM1, INSR, ITGA5, ITGB4, JSRP1, KBTBD3, KCNQ3, KIF21B, KLF3, KLHL42, LDLRAD4, LDOC1, LHB, LILRB2, LRRCC1, MACC1, MANSC4, MAP3K20, MBD4, MCAM, MECOM, METTL27, MKRN3, MOGAT2, MSANTD4, MYF6, MYL2, MYO5C, NBPF4, NEU4, NKAPD1, NLRC5, NME4, NPAT, NPLOC4, NPM2, NT5E, OGDHL, OR7D2, PAK1, PALD1, PAX9, PCSK7, PDGFB, PDIA5, PHYHIP, PLAC8, PLCH1, PLVAP, PLXNB1, PLXNB3, POGLUT3, PPP2R1B, PRR18, PRSS12, PTGIR, PTGIS, PTH2R, PTHLH, PTK7, PTS, RAB39A, RALGAPA2, RASA3, RASA4, RBM7, RDX, REXO2, RGL1, RGPD1, RGS7, RIMS1, RNF157, ROBO3, RPS6KA2, SCN1B, SCNN1B, SDHD, SEPHS1, SEPTIN10, SHROOM1, SIDT2, SIGLEC6, SIK2, SIK3, SLC11A1, SLC23A1, SLC35F2, SLC4A10, SLC5A5, SMC4, SMIM5, SMPDL3A, SNED1, SNTB1, SOAT2, SPATC1, SUOX, TAPT1, TBXAS1, TCTN1, TEAD1, TECPR1, TEX12, TFCP2L1, TFEC, TIMM8B, TMEM123, TMEM204, TMPRSS5, TNFRSF21, TP63, TP73, TREM2, TREML1, TTC12, TTC23L, USP28, ZNF112, ZNF219, ZNF521, ZW10

Column: 2022_281869_LUTGE_SUPPL_TABLES4.xlsx-del13q14-Unnamed_0; 2022_281869_LUTGE_SUPPL_TABLES4.xlsx-del13q14-ID
Genes (545): ABCA10, ABI2, ABL1, ACOT13, ACSM1, ACTG1, ADAM8, ADCY9, ADM2, ADORA2B, ADSL, AGAP1, AGBL5, AK4, AKNA, ALKBH6, ANK3, AP3B1, AP3M2, AQP3, ARC, ARFGEF3, ARHGAP10, ARHGAP22, ARHGAP33, ARHGEF16, ARHGEF37, ARL4D, ARPC3, ARPC5L, ARRB2, ASAH1, ASNS, ATG16L1, ATP1A3, ATP1B3, ATP5MC3, ATP6V1G3, ATP7B, AURKB, AXL, BAG1, BARX2, BCL6B, BEX3, BEX5, BICD1, BID, BLOC1S2, BMAL2, BNIP3L, C12orf75, C18orf54, C3AR1, C8orf76, CA5B, CA9, CAB39L, CABYR, CADM1, CALCRL, CAMSAP2, CAMSAP3, CAPZB, CBX5, CCDC142, CCDC40, CCDC73, CCNB3, CCSER1, CD1A, CD38, CD72, CDADC1, CDCA7, CDCP1, CDH1, CDH20, CDH26, CDK2AP1, CDK6, CDK8, CDS1, CELSR2, CEP112, CERKL, CFAP126, CHAD, CHI3L2, CHST15, CIROZ, CLCF1, CLCN4, CLDN3, CLEC4A, CLSTN3, CMPK2, CMTM8, CNFN, COL18A1, COLGALT2, CORO7, COX5A, CPLX1, CR1, CRACD, CREM, CRIM1, CRISP3, CSGALNACT1, CTAGE9, CTCFL, CYB561, CYBB, CYP11A1, CYP46A1, CYSLTR2, DCBLD2, DCHS2, DDX4, DEFA3, DENND3, DEPP1, DET1, DGKH, DIRAS1, DLEU7, DLL1, DLX3, DMC1, DNAH3, DNAH9, DNAI2, DNAJC6, DNASE1L3, DOCK5, DSP, DST, DUOX2, DUSP15, EBPL, ECI2, EDA, EFCAB6, ELOVL7, EMB, ENPP1, ENPP3, EPAS1, EPB41L3, EPCIP, EPHX4, EPM2AIP1, EPOR, EPS8, ERI2, ERICH6B, ERLIN2, ERVW-1, ESRRA, ESYT2, F12, FAM184A, FASLG, FBLN1, FBLN2, FBLN5, FBP1, FBXL18, FFAR1, FFAR3, FJX1, FKBP1B, FNDC3A, FOXA3, FOXRED2, FPGT, FPGT-TNNI3K, FPR2, FRMD6, FXYD4, FZD4, GALNT6, GAMT, GAREM2, GATA6, GDF9, GDPD2, GFRA2, GLRA2, GNB4, GOLGA7, GPA33, GPLD1, GPR65, GRHL1, GRIK4, GRIN2B, GSTA4, H2AC25, H3-4, HAPLN3, HAUS4, HAVCR1, HAVCR2, HCLS1, HDGFL3, HECW2, HEMK2, HES6, HGFAC, HK2, HNRNPLL, HSF4, HSPA12B, HSPA1B, HYLS1, IFI44L, IFITM1, IL10, IL18RAP, IL4I1, ILDR2, INHBA, INTS10, IQCC, IQGAP3, IRAK2, IRF6, IRF7, ISL2, ITGA4, ITGAL, ITGB2, ITGB5, ITK, ITM2B, JMJD7-PLA2G4B, JSRP1, KBTBD2, KCNC4, KCNJ2, KCNMB4, KCNRG, KDM1B, KIAA1549, KIF19, KIF7, KLF3, KPNA3, LAG3, LAMB1, LAMP3, LARGE1, LCN2, LCP1, LDHA, LDLR, LEPROTL1, LGALS9, LIN28A, LPIN1, LRATD2, LRRC23, LRRC66, LRRC8A, LRRC8C, LTF, MACROD2, MACROH2A1, MAEL, MAF, MAP3K20, MAP3K8, MAPT, MED4, MEDAG, METAP1, MIOX, MMP8, MOB3B, MOCOS, MOGAT2, MROH9, MRTFA, MTTP, MTUS1, MYLK, MYO6, MYO7B, MYOCD, NAB1, NCAM2, NDUFAF3, NDUFS6, NECAB1, NIBAN1, NMB, NOD2, NOL3, NPHP3, NT5E, NTAN1, NUDT19, NUP210L, OAF, ODAD3, OGDHL, OPHN1, OR2A4, OSTC, OTOF, PACC1, PALD1, PARVB, PATL2, PAX2, PAXIP1, PCBP3, PCDH12, PDCD10, PDE3B, PDIA5, PERP, PGAM5, PGM5, PHF11, PHLDB2, PI16, PIK3R1, PIK3R5, PIM3, PINLYP, PITPNC1, PKP4, PLA2G7, PLAC9, PLEKHA5, PLEKHG7, PMEPA1, PODNL1, POGLUT2, POLE2, POLR3F, POTEM, POU5F1B, PPFIBP1, PPM1H, PPM1K, PPP1R10, PPP1R14C, PPP1R9A, PRC1, PRDM16, PREPL, PRKAG1, PRKCH, PROK2, PRR5, PRRX1, PTGER3, PTGS1, PTPRB, PXDC1, QPCT, RAI14, RAMP1, RASSF8, RCC2, RDH10, RETREG1, RGL3, RGS17, RNASEH2B, RNF125, RNF157, RNF166, ROGDI, ROR1, RPGRIP1, RPIA, RSAD2, RTEL1, RTKN2, RUFY4, S100A14, SAMHD1, SCARB1, SCIN, SCUBE3, SDC3, SEC11A, SELENOM, SELENON, SEM1, SEMA4C, SEMA4D, SEMA7A, SEPTIN10, SEPTIN3, SEPTIN8, SERPINE2, SFT2D2, SFXN2, SGMS2, SH2B3, SH2D2A, SH3RF2, SIGLEC6, SIRPB1, SLA2, SLC11A1, SLC12A8, SLC16A5, SLC16A9, SLC19A1, SLC1A6, SLC25A27, SLC25A41, SLC2A13, SLC2A14, SLC30A4, SLC39A1, SLC39A14, SLC4A8, SLC71A2, SLC7A11, SLC9A7, SLCO4C1, SLITRK6, SMAD3, SMIM1, SMKR1, SMOC1, SNTB1, SNX2, SOCS3, SOWAHC, SOX5, SOX8, SPACA4, SPACA9, SPG11, SPRY4, SPRYD7, SPTBN5, SRP19, SRPK2, SSPN, SSR4, SSX2IP, STARD8, STIM1, STK33, STK40, SUB1, SUCLA2, SULF2, SUSD1, SYDE2, SYNM, TANC1, TANC2, TAS1R3, TBC1D16, TBC1D8, TC2N, TCF19, TENT4A, TERF1, TFCP2L1, TFDP1, THEMIS2, THTPA, TIGAR, TIMCC, TIMD4, TINCR, TKTL1, TLCD5, TLDC2, TM6SF1, TMC8, TMEM170A, TMEM184A, TMEM244, TMEM44, TMPRSS11E, TMPRSS4, TMPRSS6, TNNC1, TNNI3K, TNS2, TRANK1, TRH, TRIB2, TRIM13, TRIM67, TRPC5, TSPAN13, TTC39C, TTN, TTYH2, UACA, UBE2F, UBE2N, UBTD1, UCHL3, USP54, UTF1, UTS2R, VDAC1, VEGFA, VEPH1, VSIG2, VSNL1, WIF1, WNT1, WNT10B, WWC3, YBX1, YIPF7, ZBTB20, ZC2HC1C, ZDHHC7, ZG16B, ZMYND15, ZNF181, ZNF195, ZNF221, ZNF226, ZNF274, ZNF365, ZNF462, ZNF467, ZNF546, ZNF573, ZNF585A, ZNF662, ZNF683, ZNF718, ZNF724, ZNF808, ZP1, ZSWIM6

Column: 2022_281869_LUTGE_SUPPL_TABLES4.xlsx-del13q14-Symbol
Genes (549): ABCA10, ABI2, ABL1, ACOT13, ACSM1, ACTG1, ADAM8, ADCY9, ADM2, ADORA2B, ADSL, AGAP1, AGBL5, AK4, AKNA, ALKBH6, ANK3, AP3B1, AP3M2, AQP3, ARC, ARFGEF3, ARHGAP10, ARHGAP22, ARHGAP33, ARHGEF16, ARHGEF37, ARL4D, ARPC3, ARPC5L, ARRB2, ASAH1, ASNS, ATG16L1, ATP1A3, ATP1B3, ATP5MC3, ATP6V1G3, ATP7B, AURKB, AXL, BAG1, BARX2, BCL6B, BEX3, BEX5, BICD1, BID, BLOC1S2, BMAL2, BNIP3L, C12orf75, C18orf54, C3AR1, C8orf76, CA5B, CA9, CAB39L, CABYR, CADM1, CALCRL, CAMSAP2, CAMSAP3, CAPZB, CBX5, CCDC142, CCDC40, CCDC73, CCNB3, CCSER1, CD1A, CD38, CD72, CDADC1, CDCA7, CDCP1, CDH1, CDH20, CDH26, CDK2AP1, CDK6, CDK8, CDS1, CELSR2, CEP112, CERKL, CFAP126, CHAD, CHI3L2, CHST15, CIROZ, CLCF1, CLCN4, CLDN3, CLEC4A, CLSTN3, CMPK2, CMTM8, CNFN, COL18A1, COLGALT2, CORO7, COX5A, CPLX1, CR1, CRACD, CREM, CRIM1, CRISP3, CSGALNACT1, CTAGE9, CTCFL, CYB561, CYBB, CYP11A1, CYP2B6, CYP46A1, CYSLTR2, DCBLD2, DCHS2, DDX4, DEFA3, DENND3, DEPP1, DET1, DGKH, DIRAS1, DLEU7, DLL1, DLX3, DMC1, DNAH3, DNAH9, DNAI2, DNAJC6, DNASE1L3, DOCK5, DSP, DST, DUOX2, DUSP15, EBPL, ECI2, EDA, EFCAB6, ELOVL7, EMB, ENPP1, ENPP3, EPAS1, EPB41L3, EPCIP, EPHX4, EPM2AIP1, EPOR, EPS8, ERI2, ERICH6B, ERLIN2, ERVW-1, ESRRA, ESYT2, F12, FAM184A, FASLG, FBLN1, FBLN2, FBLN5, FBP1, FBXL18, FFAR1, FFAR3, FJX1, FKBP1B, FNDC3A, FOXA3, FOXRED2, FPGT, FPGT-TNNI3K, FPR2, FRMD6, FXYD4, FZD4, GALNT6, GAMT, GAREM2, GATA6, GDF9, GDPD2, GFRA2, GLRA2, GNB4, GOLGA7, GPA33, GPLD1, GPR65, GRHL1, GRIK4, GRIN2B, GSTA4, H2AC25, H3-4, HAPLN3, HAUS4, HAVCR1, HAVCR2, HCLS1, HECW2, HEMK2, HES6, HGFAC, HK2, HNRNPLL, HSF4, HSPA12B, HSPA1B, HYLS1, IFI44L, IFITM1, IGL, IL10, IL18RAP, IL4I1, ILDR2, INHBA, INTS10, IQCC, IQGAP3, IRAK2, IRF6, IRF7, ISL2, ITGA4, ITGAL, ITGB2, ITGB5, ITK, ITM2B, JMJD7-PLA2G4B, JSRP1, KBTBD2, KCNC4, KCNJ2, KCNMB4, KCNRG, KDM1B, KIAA1549, KIF19, KIF7, KLF3, KPNA3, LAG3, LAMB1, LAMP3, LARGE1, LCN2, LCP1, LDHA, LDLR, LEPROTL1, LGALS9, LIN28A, LPIN1, LRATD2, LRRC23, LRRC66, LRRC8A, LRRC8C, LTF, MACROD2, MACROH2A1, MAEL, MAF, MAP3K20, MAP3K8, MAPT, MED4, MEDAG, METAP1, MIOX, MMP8, MOB3B, MOCOS, MOGAT2, MROH9, MRTFA, MTTP, MTUS1, MYL12BP2, MYLK, MYO6, MYO7B, MYOCD, NAB1, NBL1, NCAM2, NDUFAF3, NDUFS6, NECAB1, NIBAN1, NMB, NOD2, NOL3, NPHP3, NT5E, NTAN1, NUDT19, NUP210L, OAF, ODAD3, OGDHL, OPHN1, OR2A4, OSTC, OTOF, PACC1, PALD1, PALM2AKAP2, PARVB, PATL2, PAX2, PAXIP1, PCBP3, PCDH12, PDCD10, PDE3B, PDIA5, PERP, PGAM5, PGM5, PHF11, PHLDB2, PI16, PIK3R1, PIK3R5, PIM3, PINLYP, PITPNC1, PKP4, PLA2G7, PLAC9, PLEKHA5, PLEKHG7, PMEPA1, PODNL1, POGLUT2, POLE2, POLR3F, POTEM, POU5F1B, PPFIBP1, PPM1H, PPM1K, PPP1R10, PPP1R14C, PPP1R9A, PRC1, PRDM16, PREPL, PRKAG1, PRKCH, PROK2, PRR5, PRRX1, PTGER3, PTGS1, PTPRB, PXDC1, QPCT, RAI14, RAMP1, RASSF8, RCC2, RDH10, RETREG1, RGL3, RGS17, RNASEH2B, RNF125, RNF157, RNF166, ROGDI, ROR1, RPGRIP1, RPIA, RSAD2, RTEL1, RTKN2, RUFY4, S100A14, SAMHD1, SCARB1, SCIN, SCUBE3, SDC3, SEC11A, SELENOM, SELENON, SEM1, SEMA4C, SEMA4D, SEMA7A, SEPTIN10, SEPTIN3, SEPTIN8, SERPINE2, SFT2D2, SFXN2, SGMS2, SH2B3, SH2D2A, SH3RF2, SIGLEC6, SIRPB1, SLA2, SLC11A1, SLC12A8, SLC16A5, SLC16A9, SLC19A1, SLC1A6, SLC25A27, SLC25A41, SLC2A13, SLC2A14, SLC30A4, SLC39A1, SLC39A14, SLC4A8, SLC71A2, SLC7A11, SLC9A7, SLCO4C1, SLITRK6, SMAD3, SMIM1, SMKR1, SMOC1, SNTB1, SNX2, SOCS3, SOWAHC, SOX5, SOX8, SPACA4, SPACA9, SPG11, SPRY4, SPRYD7, SPTBN5, SRP19, SRPK2, SSPN, SSR4, SSX2IP, STARD8, STIM1, STK33, STK40, SUB1, SUCLA2, SULF2, SUSD1, SYDE2, SYNM, TANC1, TANC2, TAS1R3, TBC1D16, TBC1D8, TC2N, TCF19, TENT4A, TERF1, TFCP2L1, TFDP1, THEMIS2, THTPA, TIGAR, TIMCC, TIMD4, TINCR, TKTL1, TLCD5, TLDC2, TM6SF1, TMC8, TMEM170A, TMEM184A, TMEM244, TMEM44, TMPRSS11E, TMPRSS4, TMPRSS6, TNNC1, TNNI3K, TNS2, TRANK1, TRH, TRIB2, TRIM13, TRIM67, TRPC5, TSPAN13, TTC39C, TTN, TTYH2, UACA, UBE2F, UBE2N, UBTD1, UCHL3, USP54, UTF1, UTS2R, VDAC1, VEGFA, VEPH1, VSIG2, VSNL1, WIF1, WNT1, WNT10B, WWC3, YBX1, YIPF7, ZBTB20, ZC2HC1C, ZDHHC7, ZG16B, ZMYND15, ZNF181, ZNF195, ZNF221, ZNF226, ZNF274, ZNF365, ZNF462, ZNF467, ZNF546, ZNF573, ZNF585A, ZNF662, ZNF683, ZNF718, ZNF724, ZNF808, ZP1, ZSWIM6

Column: 2022_281869_LUTGE_SUPPL_TABLES4.xlsx-del15q15_1-Unnamed_0; 2022_281869_LUTGE_SUPPL_TABLES4.xlsx-del15q15_1-ID; 2022_281869_LUTGE_SUPPL_TABLES4.xlsx-del15q15_1-Symbol
Genes (36): ADGRG7, BDKRB1, BDKRB2, CAVIN1, CCDC116, CIB2, DNAH6, DNAJC17, DQX1, DYNC2I1, ELAPOR2, HDX, HMCN2, LGSN, LONRF2, MAPKBP1, MNS1, MYO18B, NDUFAF1, NOXA1, NUP107, OGFOD3, P4HA2, PIEZO2, PLCB2, PTPRC, RAMP1, RNASE1, RNF17, RPAP1, RTF1, SCIN, SERAC1, TEX9, TGFB2, WDR90

Column: 2022_281869_LUTGE_SUPPL_TABLES4.xlsx-del17p13-Symbol
Genes (423): ABHD5, ACADVL, ACAP1, ACCSL, ACP5, ACSM3, ACTRT3, ADAMTS14, ADAMTSL5, ADD3, ADORA2B, ADPRM, AFG2B, AKAP10, ALOX12B, AMBN, ANGPTL7, ANKFY1, ANKS6, ARHGAP10, ARHGAP22, ARHGAP6, ARL17A, ARMCX3, ASPM, ASS1, ATP2A3, ATP6V0A1, ATP7B, ATPAF2, AZIN1, BAG2, BAG3, BAG4, BATF2, BEX3, BEX5, BHLHE41, BICD2, BMAL2, BTBD18, C11orf96, C16orf96, C1QBP, C8orf88, CALN1, CAMTA2, CAPN5, CARD6, CASZ1, CCDC183, CCER2, CCK, CCND2, CD2, CD34, CD80, CDC14B, CDC20, CDC25A, CDC42BPA, CDC6, CDCA2, CDCA5, CDH2, CDHR1, CDHR5, CENPV, CEP55, CGNL1, CHD5, CHKA, CHL1, CHRNA5, CKAP2L, CLCN5, CLDN1, CLDN12, CLDN19, CLU, CLUH, CNKSR3, CNTROB, COL1A2, COL6A1, COMP, COX10, CPT1C, CRK, CTC1, CTDNEP1, CTNS, CTU2, CYB5D2, CYCS, DCAF10, DCBLD1, DCUN1D5, DDAH1, DDX10, DERL3, DHX8, DIAPH2, DIPK1B, DLGAP1, DNAAF8, DNAI3, DNAJA4, DNAJB11, DNAJB4, DOK3, DPF3, DPH1, DPP4, DRAM1, DRC3, DRG2, DRP2, DSE, DTL, DUOX2, DVL2, DYNC2I1, ECHDC1, EDN1, EIF5A, ELAC2, ELAPOR2, EMB, EMID1, ENAM, ENO3, EPB41L1, EPS8L1, ERLN, ERVFRD-1, EZH2, FAIM, FAM149A, FAM153A, FAM171B, FAM184A, FCRL2, FKBP4, FLII, FLNC, FLT4, FOXA3, FRMPD1, FSTL4, FUT4, FXR2, FZD7, GCNT7, GEMIN4, GID4, GK3, GLA, GLE1, GLI3, GLOD4, GMNN, GNAT2, GPR52, GPS2, GRIA3, GRIK2, GRIN2B, GTF2H5, HIVEP3, HNRNPU, HPGD, HSPH1, HTR2B, IFT74, INTU, IRF4, ISL2, ITGAD, ITGAE, JAG1, JPT1, KCNMB2, KCTD4, KIAA0319, KIAA0753, KIAA1217, KIAA1586, KIF14, KIF18B, KIF1C, KIF4A, KIF7, KIR2DL1, KL, KLHL25, KRTAP5-7, KRTAP5-8, LAMA2, LIG3, LIMS2, LMLN, LRIT2, LRRC4, MACC1, MACROD2, MAN2B2, MAP1LC3B, MAP2K4, MBP, MCFD2, MDM2, MED22, MED9, MEIS1, MEIS3, MELK, METTL16, METTL2A, MFAP1, MGP, MINK1, MIS12, MKI67, MPDU1, MPRIP, MRAP2, MSLN, MT1G, MTERF4, MTMR11, MTMR2, MTTP, MUC5AC, MYBBP1A, MYF6, MYH3, MYL12BP2, MYO16, NAALADL2, NASP, NCBP3, NCK2, NECAB1, NEK6, NEURL4, NHSL1, NKX6-3, NLRP1, NOCT, NOTUM, NPTX1, NRP2, NUFIP2, NUP88, OASL, OBSL1, OMP, OR2W3, P2RX1, PAFAH1B1, PARD3, PARP11, PAX9, PELP1, PEMT, PFAS, PFN1, PGM2, PGM5, PHKA1, PIK3R3, PITPNA, PIWIL4, PKN3, PLCD1, PLD2, PLEK2, PLEKHO2, PLET1, PLSCR3, PMEPA1, PNCK, POU5F2, PPFIA4, PPM1D, PPM1H, PPME1, PPP1R15B, PPP2R1B, PRAME, PRG2, PRMT2, PRPSAP2, PRSS21, PRSS57, PSMB6, PTH2R, QRSL1, RABEP1, RAD54L, RANGRF, RASSF6, RBM14, RBM14-RBM4, RBM4, RBM7, RBMS2, RGL3, RGS11, RGS12, RHEBL1, RIPK2, RNF157, RNF167, RPA1, RPAIN, RPS27L, RRAD, RUFY3, SAMSN1, SAT2, SBSPON, SCIMP, SCML1, SEC14L5, SEMA3G, SENP3, SERPIND1, SGSM2, SHF, SHISA9, SIX3, SLC13A5, SLC16A11, SLC16A13, SLC22A14, SLC22A17, SLC25A11, SLC25A12, SLC25A33, SLC25A42, SLC39A14, SLC43A3, SLC47A1, SLC6A8, SLC8A3, SLFNL1, SMC4, SMG6, SMYD4, SOX15, SPAG7, SPATA21, SPINK4, SPRY3, STOM, SYCP2L, SYNJ1, TANC1, TAS2R14, TAS2R20, TAX1BP3, TBC1D2B, TBL1XR1, TBP, TBXT, TCP11L1, TFCP2L1, THBS4, TIFA, TIMM8A, TLCD5, TMEM107, TMEM154, TMEM220, TMEM238L, TMEM92, TMOD2, TNFRSF10D, TNFSF12, TNFSF13, TNK1, TOP2A, TP53, TPX2, TRAPPC1, TRIB1, TRIM58, TRPC5, TRPM4, TSLIG3A, TUBB3, TXNDC5, TYRO3, UBALD1, UBALD2, UBE2G1, UBE2Z, UNC13B, UPK1A, VPS53, VXN, WDR81, WDR87, WRAP53, ZBTB4, ZC3HAV1, ZFHX4, ZFP2, ZMYND11, ZNF18, ZNF207, ZNF286A, ZNF287, ZNF33A, ZNF460, ZNF624, ZNF664, ZNF837, ZPR1, ZSWIM7, ZZEF1

Column: 2022_281869_LUTGE_SUPPL_TABLES4.xlsx-Chromothripsis-Unnamed_0; 2022_281869_LUTGE_SUPPL_TABLES4.xlsx-Chromothripsis-ID
Genes (687): ABCA3, ABCB9, ACBD6, ACTR1B, ADAMTSL5, ADGRE5, ADGRG3, AGK, AHNAK, AHSP, AKIRIN1, ALAS2, ALDH5A1, AMMECR1L, AMN1, AMY2B, ANKAR, ANKRD42, ANKRD46, ANKRD50, ANLN, APOLD1, AQP3, AQP7, ARHGAP32, ARHGDIA, ARHGEF25, ARHGEF4, ARID3C, ARIH2, ARRDC4, ARV1, ASF1A, ASMT, ASPM, ASRGL1, ATOSB, ATP6V1G1, ATP7B, ATP8B1, ATP8B2, AXL, B3GALT9, B4GALT6, BATF3, BBS10, BCL7B, BCLAF3, BEX3, BHLHA15, BHLHE40, BIRC5, BIVM, BMAL2, BPI, BUD31, C10orf88, C12orf56, C2orf68, C5orf34, C8orf88, CA1, CA9, CACNA1G, CALB1, CALD1, CAMK1, CAMSAP2, CAPS2, CARD9, CARF, CBX6, CCDC149, CCDC150, CCDC191, CCDC88C, CCN6, CCNB1IP1, CCNI, CCR6, CD109, CD274, CD36, CD44, CD63, CDC25A, CDC42, CDC42BPA, CDC45, CDC6, CDCA2, CDCA5, CDCA8, CDH1, CDK16, CDKN1A, CDS2, CDT1, CELF3, CENPF, CENPQ, CEP43, CEP55, CERCAM, CGREF1, CHAF1B, CHIC1, CHP1, CHST10, CKAP2L, CLCN2, CLEC4D, CLEC7A, CLIC1, CLMP, CLPX, CNKSR3, CNR2, COA5, COL27A1, COL6A3, CPED1, CPNE7, CPT1C, CPVL, CRYBG2, CRYZL1, CSF2RA, CSNK2A2, CSRNP1, CSTA, CTRC, CUTC, CUX1, CYTH2, DAG1, DAPK1, DCHS2, DCLRE1B, DDX10, DDX17, DDX3X, DDX60, DEPDC1B, DGCR6, DHCR7, DIDO1, DLG4, DMTN, DMXL2, DNAAF10, DNAJB5, DNLZ, DOK3, DPF1, DRC3, DSTN, DTL, DUOX1, DXO, DYNC1LI1, DYSF, EDN1, EDN2, EFHD2, EGFL8, EHD4, EIF4ENIF1, EIF4H, ELAPOR2, ELOVL7, EMC2, EMP1, EMP3, ENPP3, ENTREP2, EOMES, EPCAM, EPCIP, EPHA2, EPS8, EPS8L1, ERFL, ETFBKMT, EXOC3L1, EXOSC3, EYA3, F11R, FAAH, FAM13A, FAM184A, FAM227A, FASN, FASTKD4, FBLN2, FBN1, FBRS, FBXO22, FBXO4, FCRL2, FCRL4, FGF22, FHIP1A, FKBP9, FKTN, FLNC, FLT4, FMNL2, FOSL1, FOXF1, FOXJ1, FOXO6, FOXRED1, FPGT, FPR1, FRA10AC1, FRMD4B, FRMD5, FSTL3, G0S2, GAPT, GARIN5A, GBP3, GCSH, GJA3, GJB6, GJC1, GLCCI1, GLIPR1L1, GLTP, GMPR2, GNAI3, GP5, GPC1, GPR174, GPR65, GPRC5B, GPRIN3, GPSM1, GRIN3A, GRM3, GTF2F1, GUSB, H1-7, HAL, HBA1, HBA2, HBB, HBD, HCAR1, HCFC1, HERC2, HERPUD2, HGH1, HIPK1, HJURP, HK3, HMGCR, HMGCS1, HPCAL4, HSPA1A, HSPA1B, HSPA6, IDS, IFIT1, IFNAR1, IFNG, IFT25, IGF1, IGIP, IL10, IL11, IL22RA1, IL4I1, IL7R, ILDR2, INAVA, INHBA, IPPK, IQCC, IQGAP3, IQSEC3, IRAK3, ISL2, ITM2C, ITPKC, JAG2, JAM3, JPT1, KALRN, KAT5, KCNK9, KCTD20, KDM2A, KDSR, KICS2, KIF14, KIF18B, KIF1B, KIF26B, KIF4A, KIF7, KIFC1, KLF16, KLHL18, KLHL27, KMO, KPNB1, KRABD5, KRT8, LACTB2, LAMC3, LEAP2, LGALS2, LILRA2, LIMD1, LMNA, LONRF2, LPXN, LRRC23, LRRC27, LRRC59, LRRC8A, LUC7L3, LVRN, LYZ, LZTS3, MACC1, MAFB, MAK, MANEAL, MAP7D1, MAPK8IP1, MAPRE1, MARCHF1, MATCAP1, MCAM, MCM4, MCTP1, MDK, MED7, MEIS2, MELK, METTL23, METTL4, MIOX, MITD1, MIX23, MMGT1, MMP8, MOGAT2, MOSMO, MRPL35, MRPS25, MS4A1, MS4A14, MS4A3, MS4A7, MSLN, MSS51, MTAP, MTBP, MTNAP1, MTSS2, MTX1, MUC1, MVD, MVK, MYADM, MYD88, MYO10, NACAD, NAP1L2, NAT14, NBPF6, NDRG4, NECAB1, NEMP1, NFAM1, NFIX, NFKBIB, NHSL1, NIPSNAP3B, NKAIN4, NOP16, NRAS, NRP2, NT5DC2, NUB1, NUP43, NUSAP1, OLFM4, OR56B1, OSGEPL1, OTOGL, OVCH1, OXSR1, P2RX5, P2RY10, PADI2, PADI4, PAGE2, PAGE2B, PALLD, PANX1, PAPSS2, PARD6A, PARP6, PBK, PCED1B, PCGF1, PCSK1N, PDE6C, PDZD8, PERP, PEX3, PGBD2, PHF24, PHF6, PHF7, PHKA1, PIANP, PINX1, PITX1, PIWIL2, PKMYT1, PKN3, PLA2G7, PLCD1, PLCE1, PLEK2, PLEKHG2, PLP2, PLS3, PLXDC2, POGLUT2, POLDIP3, POLQ, PPA1, PPL, PPM1E, PPM1F, PPM1H, PPT2, PRDM6, PREPL, PRKCD, PRKCG, PRR11, PRR7, PRSS21, PSIP1, PSMD9, PTAFR, PTER, PTK7, PTPN23, PTPRB, PTPRK, PTTG1IP, PURA, RAB25, RAB28, RAB32, RAB39B, RAB9B, RALGDS, RASIP1, RASSF8, RBM20, RBM4B, RELA, RELL1, RETREG1, RGL1, RHBDF1, RHOA, RHOU, RIBC2, RIMS2, RIN1, RMI1, RNF146, RNF157, RNF170, RNPS1, RPS6KA3, RPS6KA6, RREB1, RRM2, RTN2, RTN3, RUSC1, S100A10, S100A2, S100A8, SAMD12, SAPCD2, SATB2, SBSPON, SDC1, SEC23IP, SELENOS, SHCBP1, SIGLEC10, SIRPB1, SKA3, SLC13A4, SLC16A4, SLC22A31, SLC24A2, SLC24A4, SLC26A2, SLC35E4, SLC43A3, SLC46A3, SLC47A1, SLC4A1, SLC60A1, SLC8B1, SMAD9, SMARCA2, SMARCD1, SMPD4, SMPDL3B, SNAPC3, SNCA, SNTB1, SNX1, SOCS6, SOX7, SOX8, SP140, SPAG16, SPATA13, SPATA2, SPIN2B, SPIN3, SPRY4, SPRYD4, SQLE, SREBF2, SRF, STARD3NL, STK10, STOML2, STRN4, STX7, SULF2, TAF6, TANC1, TBC1D30, TCEA3, TCEAL9, TEDC1, TEFM, TEKT2, TEX48, TFAP4, TFCP2L1, TFE3, TGFB1I1, THAP5, THBS1, THBS3, TICRR, TIGIT, TIMM50, TM2D1, TMEM106B, TMEM128, TMEM168, TMEM184B, TMEM190, TMEM59L, TMEM69, TMEM80, TMEM97, TMIE, TMOD2, TNFAIP8, TNFSF10, TNFSF13B, TP53, TP53BP2, TPM4, TPX2, TRAPPC6B, TREM1, TRIM17, TRIP6, TRMT13, TROAP, TRPM2, TSBP1, TSEN2, TSNAX, TTC14, TTC9C, TTLL5, TTYH2, TUBA1C, TUT7, TXN, UBALD2, UBAP1, UBE2C, UBN1, UMAD1, UNC13B, UPF2, USP2, USP51, USP6, UTS2R, VAMP3, VCAN, VDR, VIM, VLDLR, VPREB3, VPS4B, VTCN1, VWC2L, WDFY3, WDR5B, WDR74, WDR89, WHR1, WIPF2, WNT11, WNT16, XPA, XYLT1, YIPF4, YKT6, YWHAQ, YY2, ZBED11, ZBP1, ZBTB38, ZCCHC18, ZFHX4, ZFP14, ZFP3, ZFTA, ZKSCAN5, ZKSCAN7, ZNF169, ZNF248, ZNF253, ZNF260, ZNF302, ZNF322, ZNF324, ZNF33A, ZNF345, ZNF37A, ZNF418, ZNF441, ZNF442, ZNF473, ZNF493, ZNF506, ZNF512, ZNF540, ZNF572, ZNF573, ZNF578, ZNF594, ZNF606, ZNF626, ZNF652, ZNF680, ZNF691, ZNF711, ZNF737, ZNF740, ZNF75D, ZNF780A, ZNF780B, ZNF790, ZNF80, ZNF85, ZNF860, ZNF91, ZSWIM3
